Paper: PMC7452982
Gene lists read by software from the paper's tables and supplementary files (Rummagene). Names were converted to human gene symbols, whatever the organism studied; row order is not kept.

Column: 13238_2020_706_MOESM6_ESM.xlsx-Enriched_proteins-Gene_name
Caption: Supplementary material 6 (XLSX 166 kb)
Genes (202): ACAP2, ACTB, ACTG1, ACTN4, ADD1, AHNAK, ALYREF, AMOT, ASCC3, ATP5F1A, ATP5F1B, C1QBP, CALM1, CAMSAP3, CAPRIN1, CAPZA1, CAPZB, CBX3, CCAR1, CCAR2, CCDC102B, CDC37, CFL1, CHERP, CHTOP, CLNS1A, CNOT12, COPRS, COPS3, CPSF7, CTTN, CWC27, DBN1, DCTN2, DCTN5, DDX3X, DDX41, DDX42, DMD, DNAH9, DSP, DYNC1I2, EEF1B2, EEF1D, EEF2, EFHD2, EIF3G, EIF4B, ERH, EWSR1, EZR, FLNB, FLNC, FUS, G3BP1, G3BP2, GAPDH, GAR1, GART, GDI2, H1-4, HADHA, HMGB1, HNRNPA0, HNRNPA1, HNRNPA2B1, HNRNPAB, HNRNPD, HNRNPF, HNRNPH1, HNRNPH3, HNRNPK, HNRNPUL1, HSD17B10, HSPA5, IVNS1ABP, KCTD2, KCTD5, KHSRP, KIF11, KRT2, KRT5, LIMA1, LMNA, LMNB2, LSM5, LTBP1, MAGOHB, MAP1B, MAP3K7, MAP4, MATR3, MCM3, MCM5, MCM6, MGA, MRPL12, MRPL44, MSH2, MYCBP, MYH10, MYH9, NACA, NME1, NME2, NONO, OBI1, OTUD4, P4HB, PABPN1, PCBP3, PDIA6, PHGDH, PLPBP, PPA1, PPIL4, PPM1B, PPP1CB, PRDX1, PRDX2, PRDX3, PRDX4, PRKAR1A, PRMT1, PRPF31, PRPSAP2, PSMA8, PSMD4, PSPC1, PTBP3, PTS, PUF60, QKI, RBBP7, RBM10, RBM14, RBM6, RBMX, RCN2, RIOK1, RPA2, RPA3, RPL24, RPL27, RPL30, RPS12, RPS8, RUVBL2, SART1, SCAF4, SERBP1, SF3A1, SF3A2, SF3B2, SFPQ, SLC4A1AP, SMARCE1, SNRNP40, SNRNP70, SNRPG, SPIN1, SPINDOC, SPTAN1, SPTBN1, SPTBN2, SRRM2, STIP1, SYNCRIP, TAB1, TAB2, TAB3, TACC3, TAF15, TARDBP, THRAP3, TLN1, TMOD1, TMOD3, TMPO, TPM1, TPM3, TPR, TSLIG3B, TUBA1B, TUBB2A, TUBB4B, TXNDC12, U2AF2, U2SURP, UBR4, USP15, VIM, WARS1, WDR5, WDR77, YBX1, YBX3, YWHAH, YWHAQ, ZC3H15, ZC3H4, ZYX

Column: 13238_2020_706_MOESM6_ESM.xlsx-Enriched_proteins-Uniprot_Entry_name
Caption: Supplementary material 6 (XLSX 166 kb)
Genes (127): ACAP2, ACTB, ACTG1, ACTN4, ADD1, ALYREF, AMOT, ASCC3, C1QBP, CAPZB, CBX3, CCAR1, CCAR2, CDC37, CHERP, CHTOP, COPRS, CPSF7, CSN3, CWC27, DCTN2, DCTN5, DDX3X, DDX41, DDX42, DMD, DNAH9, EEF1B2, EEF1D, EEF2, EFHD2, EIF3G, ERH, EWSR1, FLNB, FLNC, FUS, G3BP1, G3BP2, GAR1, HADHA, HMGB1, HNRNPD, HNRNPF, HNRNPK, HSD17B10, HSPA5, IVNS1ABP, KCTD2, KCTD5, KHSRP, KIF11, LIMA1, LMNA, LMNB2, LSM5, LTBP1, MAGOHB, MAP1B, MAP4, MATR3, MCM3, MCM5, MCM6, MSH2, MYCBP, MYH10, MYH9, NACA, NME1, NME2, NONO, OTUD4, P4HB, PABPN1, PCBP3, PDIA6, PHGDH, PLPBP, PPIL4, PPM1B, PPP1CB, PRDX1, PRDX2, PRDX3, PRDX4, PRMT1, PRPF31, PSMD4, PSPC1, PTBP3, PTS, PUF60, QKI, RBBP7, RBM10, RBM14, RBM6, RBMX, RCN2, RIOK1, SF3A1, SF3A2, SF3B2, SFPQ, SPIN1, SPTBN1, SRRM2, STIP1, TAB1, TAB2, TAB3, TACC3, TAF15, TLN1, TMOD1, TMOD3, TPM1, TPM3, TPR, U2AF2, U2SURP, UBR4, WDR5, WDR77, ZC3H4, ZYX
